Paper: PMC3236254
Gene lists read by software from the paper's tables and supplementary files (Rummagene). Names were converted to human gene symbols, whatever the organism studied; row order is not kept.

Column: v1.xml-Table_2-Gene_symbol
Genes (9): GHRH PON1 MTHFR IL6 PPARG APOE ESR1 ABCG8 TNF
